Paper: PMC8261504 (part 21 of 183)
Source: Rummagene, which extracts columns of genes from supplementary tables. Genes are given as human symbols even where the study used another organism, and not in the table's order.

Column: ADVS-8-2101458-s013.xlsx-S_Table_8_3_GSE21032-Unnamed_33
Caption: Supporting Table 8.3  Click here for additional data file
Genes (2261): A2M, AAAS, AASS, AATF, ABAT, ABCA1, ABCA12, ABCB1, ABCB9, ABCC3, ABCC4, ABCC9, ABCD1, ABCD3, ABCF2, ABHD5, ABR, ABTB2, ACADL, ACHE, ACO2, ACOT2, ACOX2, ACSL1, ACSS2, ACTA1, ACTC1, ACTG1, ACTL6A, ACTL7B, ACTN1, ACTR3, ACVR1C, ACVR2A, ACYP1, ADA, ADAD1, ADAM20, ADAM30, ADAMTS10, ADAR, ADCY2, ADCY3, ADGRA3, ADGRE1, ADH1B, ADH5, ADM, ADNP, ADORA2B, ADRA1B, AGFG1, AGMAT, AGR3, AGT, AHCY, AHNAK, AHNAK2, AIF1, AIF1L, AK4, AKAP10, AKAP12, AKAP19, AKNA, AKR1C4, AKT1, AKT2, AKT3, ALB, ALCAM, ALDH1A3, ALDH3B2, ALDH5A1, ALDH6A1, ALDH7A1, ALDH9A1, ALDOA, ALG10, ALG2, ALG5, ALG6, ALKBH6, AMH, AMIGO2, AMPD2, AMPD3, ANAPC1, ANGPTL4, ANKLE2, ANKRD55, ANKRD6, ANO5, ANTXR2, ANXA8L1, AOPEP, AP1G2, AP2A2, AP2M1, APAF1, APBA2, APLP1, APLP2, APOBEC3G, APOC1, APOD, APOE, APP, APPL1, APRT, AQP1, AQP2, AR, AREG, ARF1, ARF4, ARFGEF3, ARFIP1, ARG2, ARHGAP15, ARHGAP26, ARHGAP29, ARHGAP4, ARHGEF12, ARHGEF2, ARHGEF4, ARID1A, ARID5B, ARL4D, ARMC6, ARMC9, ARPC4, ARPC5L, ARRB2, ARRDC3, ARSD, ARSJ, ART1, ART3, ASAH1, ASB2, ASB3, ASB5, ASB8, ASCL1, ASH1L, ASIC1, ASNS, ASPM, ASTN2, ATAD2, ATF1, ATF2, ATF3, ATF4, ATF7, ATG7, ATM, ATP11A, ATP2A2, ATP2B1, ATP4B, ATP5F1B, ATP5F1D, ATP5MC1, ATP5MC3, ATP5MF, ATP5MG, ATP5MK, ATP5PD, ATP5PO, ATP6V0A4, ATP6V0B, ATP6V0D2, ATP6V1A, ATP6V1F, ATP6V1G1, ATP8A1, ATP8B2, ATRX, ATXN1, ATXN10, AURKB, AVIL, AXIN1, AXIN2, AXL, B3GALT1, B4GALT3, B4GALT5, BACH1, BAG1, BAHD1, BAIAP2, BAIAP2L1, BASP1, BAX, BAZ2A, BCL10, BCL11A, BCL2, BCL2L1, BCL6, BCL9, BCO1, BCR, BDKRB2, BDNF, BEND4, BHLHE40, BHLHE41, BID, BIRC2, BIRC3, BIRC5, BLNK, BLTP2, BLVRA, BLVRB, BMI1, BMP2, BMP4, BMP5, BMP8A, BMPR1A, BMS1, BOLA2, BORCS8-MEF2B, BPY2B, BRAF, BRCA1, BRD2, BRDT, BRINP2, BRME1, BSG, BST1, BST2, BTG2, BUB1, BUB1B, BUB3, BYSL, BZW1, C11orf24, C1QA, C1QTNF3, C1QTNF5, C1orf35, C4B, C5, C8G, CA12, CA2, CACNG7, CADM1, CALCB, CALD1, CALM1, CALM2, CALM3, CALR, CAMK2B, CAMP, CAPN5, CARD11, CARM1, CASK, CASP1, CASP2, CASP3, CASP6, CASP8, CASP9, CAV1, CAVIN2, CBL, CBX2, CCDC102A, CCDC80, CCDC86, CCL1, CCL15, CCL18, CCL2, CCL20, CCL27, CCL3L3, CCL4, CCL4L1, CCL5, CCL7, CCN1, CCN2, CCNA2, CCNB1, CCNB2, CCNC, CCND1, CCND2, CCND3, CCNE1, CCNL1, CCNL2, CCR1, CCR3, CCR7, CCT3, CD14, CD164, CD177, CD19, CD1D, CD2, CD247, CD27, CD28, CD34, CD38, CD3E, CD4, CD44, CD48, CD53, CD59, CD63, CD74, CD81, CD83, CD84, CD86, CDC16, CDC20, CDC25A, CDC37, CDC42, CDC42EP3, CDC6, CDCA5, CDCP1, CDH1, CDH13, CDH2, CDH24, CDH4, CDK1, CDK2, CDK4, CDK7, CDKAL1, CDKN1A, CDKN1B, CDKN1C, CDKN2C, CDKN2D, CDKN3, CDR2, CDT1, CEACAM1, CEBPB, CEBPD, CELA3B, CELF1, CELSR1, CENPA, CENPE, CENPI, CENPK, CENPQ, CENPU, CEP15, CEP68, CETN2, CFAP298, CFAP54, CFAP69, CFL1, CFP, CHAF1A, CHCHD10, CHD8, CHD9, CHEK1, CHL1, CHMP1A, CHMP7, CHP2, CHRNA7, CHRNG, CHST1, CHST13, CHST15, CHST8, CHTOP, CIB1, CIITA, CIMAP1A, CISH, CITED1, CITED2, CKAP2, CKAP4, CKS2, CLC, CLDN19, CLDN20, CLDN4, CLDN6, CLEC5A, CLIC2, CLIP1, CLIP2, CLIP4, CLK2, CLK4, CLTA, CLTB, CLTCL1, CLU, CMPK2, CMTM8, CNOT2, CNOT6L, CNOT7, CNPY2, CNTN6, COBL, COL11A1, COL18A1, COL1A2, COL21A1, COL3A1, COL4A3, COL5A1, COL6A1, COL9A1, COL9A2, COL9A3, COPB2, COPS5, COQ8A, COTL1, COX10, COX11, COX5B, CP, CPA4, CPD, CPOX, CPQ, CPS1, CPT1A, CPT1C, CPT2, CREB1, CRH, CRHR2, CRIPTO, CRKL, CRLF1, CRYAB, CRYBB3, CSF1R, CSF2, CSKMT, CSNK1E, CSNK1G2, CSNK2A2, CSPG5, CSRP2, CSRP3, CST3, CST7, CSTB, CSTF1, CSTF2, CSTF3, CTBP2, CTCF, CTDNEP1, CTNNA1, CTNNB1, CTNND1, CTNND2, CTPS1, CTSA, CTSB, CTSE, CTSH, CTSV, CUBN, CUL1, CUL4B, CXADR, CXCL1, CXCL10, CXCL12, CXCL14, CXCL17, CXCL2, CXCL3, CXCL8, CXCR2, CXCR5, CYB561A3, CYBB, CYBRD1, CYLD, CYP19A1, CYP1B1, CYP24A1, CYP27B1, CYP2A7, CYP2B6, CYP2J2, CYP8B1, CYRIA, CYTH3, CYTIP, DAD1, DAG1, DAXX, DBH, DBNDD2, DCN, DCP2, DCTN2, DCX, DCXR, DDB2, DDIT4L, DDX1, DDX11, DDX25, DDX5, DDX50, DEAF1, DECR1, DEFB121, DEFB130A, DEK, DELE1, DENND2A, DENND3, DEPTOR, DERL1, DFFA, DFFB, DGKA, DGKI, DHCR24, DHRS3, DHX9, DIAPH3, DIO2, DIS3, DKC1, DKK1, DKK2, DLC1, DLD, DLK1, DLL3, DLX2, DMBT1, DMD, DMPK, DMTN, DNAJB1, DNAJC12, DNAJC8, DNMT3A, DOCK2, DOK1, DOK3, DOT1L, DPEP3, DPM2, DPM3, DPY30, DPYSL4, DRC4, DRC8, DSE, DTL, DTYMK, DUSP14, DUSP2, DUSP5, DYRK1A, DYRK2, E2F1, E2F3, ECH1, ECHS1, EDN1, EDN2, EDNRA, EED, EEF1E1, EEF1G, EEF2K, EFCC1, EFEMP1, EFNA1, EFNA5, EFNB2, EFR3A, EFS, EGF, EGFR, EGR1, EHD4, EHF, EHHADH, EID1, EIF1, EIF2AK2, EIF2AK3, EIF2B3, EIF3E, EIF3K, EIF3M, EIF4A1, EIF4A2, EIF4E, EIF4EBP1, EIF4G1, EIF5A, EIF5B, EIPR1, ELF1, ELF3, ELL2, ELMO1, ELOA, ELOB, ELOVL5, ELOVL6, ELP1, EMC7, EMP3, ENC1, ENO1, ENO3, ENOSF1, ENPP1, ENPP2, EP300, EPAS1, EPB41L1, EPHA4, EPHB2, EPHX1, EPHX2, EPRS1, EPS15, EPS15L1, ERBB3, ERC1, ERGIC2, ERGIC3, ERO1A, ERVMER34-1, ESM1, ESPN, ETS2, ETV1, ETV4, EVI2A, EVI2B, EVX2, EWSR1, EXOC1, EXOSC10, EXOSC4, EXOSC7, EXTL2, EZR, F11R, F12, F2R, F2RL1, F2RL2, FAAP24, FABP4, FABP5, FADS1, FAM193A, FANCE, FANCL, FAS, FASTKD5, FAXDC2, FBLN1, FBLN2, FBN1, FBP2, FBXL14, FBXL16, FBXL6, FBXO32, FBXO36, FBXO5, FBXW11, FCER2, FCGR2A, FCGR3A, FCHSD1, FCN1, FEN1, FES, FGF12, FGF18, FGF2, FGF3, FGF4, FGFR2, FGFR4, FGL2, FGR, FIZ1, FKBP14, FKBP3, FKBP5, FKBP8, FLT1, FLVCR2, FN1, FNDC3B, FNTA, FOS, FOSL1, FOXC2, FOXF2, FOXH1, FOXM1, FOXO1, FOXQ1, FRYL, FSCN1, FST, FTCD, FUBP1, FUT4, FYN, FZD1, G6PD, GAA, GAB1, GABBR1, GABBR2, GABRA5, GABRR1, GAD1, GADD45A, GADD45B, GALNT17, GALNT3, GALNT7, GAPDHS, GAREM1, GAS7, GASK1B, GAST, GATA3, GATM, GBA1, GBE1, GCG, GCLM, GDF15, GEM, GEMIN6, GFER, GGCT, GH1, GIMAP4, GIMAP5, GINS1, GINS2, GJA9, GJB1, GJC1, GLCE, GLI3, GLIPR1, GLRB, GLRX, GLS, GLT8D2, GLUD2, GMPR2, GNA14, GNAI1, GNAQ, GNB1, GNB2, GNB3, GNE, GNG11, GNG12, GNG2, GNG5, GNG8, GNGT2, GNPNAT1, GNRH2, GNRHR, GOLGA2, GOLGA6A, GOLGA6L1, GOLGA7B, GOLGA8A, GOT1, GPC1, GPC4, GPHN, GPI, GPNMB, GPR137B, GPR171, GPR176, GPR183, GPR50, GPR88, GPRC5A, GPRIN3, GRB10, GRB2, GRB7, GRHL1, GRIA1, GRIA2, GRIN1, GRIN2B, GRK2, GRM7, GRPEL1, GSDME, GSE1, GSK3A, GSPT1, GSS, GSTA2, GSTA4, GSTM2, GSTM3, GSTP1, GSTT1, GSTT2, GTF2A2, GTF2F1, GTF2H1, GTF3C5, GTPBP10, GTPBP3, GTPBP8, GUCY1A1, GUK1, GYS2, H1-4, H2AC18, H2AC4, H2AC6, H2AC8, H2AJ, H2AX, H2AZ1, H2BC12, H3C15, HABP2, HADHA, HAO1, HAS2, HAUS4, HAX1, HBA2, HCAR3, HDAC1, HDAC2, HDAC9, HELB, HELLS, HEMGN, HERC5, HERPUD1, HES6, HEXA, HEY1, HGF, HGFAC, HHIP, HIC2, HIP1R, HIPK2, HIRIP3, HJURP, HK1, HK2, HLA-DMA, HLA-DPA1, HLA-DPB1, HLA-DQA1, HLA-DQB1, HLA-F, HLA-G, HLF, HMGA1, HMGA2, HMGB2, HMGCR, HMGCS1, HMGCS2, HMGN1, HMGXB4, HMMR, HNRNPA1, HNRNPA2B1, HNRNPC, HNRNPD, HNRNPUL1, HOPX, HOXA5, HOXA6, HOXA9, HOXB5, HOXB7, HOXB9, HOXC8, HOXD9, HP, HPCA, HPCAL1, HS2ST1, HS3ST2, HS6ST2, HSD17B7, HSD17B8, HSF2, HSP90AA1, HSPA1A, HSPA8, HSPA9, HSPB1, HSPB8, HSPBP1, HSPG2, HTR1E, HTR3A, HYAL1, HYAL2, ICAM3, ID2, IER3, IFI16, IFI27, IFI6, IFIT2, IFIT3, IFITM1, IFNA16, IFNA6, IFNA8, IFNAR1, IFNAR2, IFNG, IFNGR2, IFRD2, IFT172, IFT81, IFT88, IGDCC4, IGF1, IGF1R, IGF2R, IGFBP1, IGFBP3, IGFBP4, IGFBP6, IKBKB, IL10, IL12A, IL17A, IL17RA, IL19, IL1A, IL1R1, IL1R2, IL1RAPL1, IL2, IL20RA, IL2RA, IL32, IL33R, IL4I1, IL5, IL6, IL6R, IL6ST, IL7R, ILDR2, ILF3, IMPA2, ING2, INHBA, INHBB, INPP5K, INSM2, INTS15, IQGAP1, IQGAP2, IRAK1, IRAK2, IRAK3, IRAK4, IRF1, IRF2, IRF4, IRF7, IRF9, IRGM, IRS2, IRX4, IRX6, ISG15, ISG20, ISLR, ISX, ISYNA1, ITCH, ITGA2, ITGA5, ITGB3BP, ITGB4, ITGB7, ITGB8, ITM2A, ITM2C, ITPKB, ITPR2, IZUMO4, JAK1, JAK2, JCHAIN, JMJD6, JPT1, JUN, JUNB, KATNA1, KCMF1, KCNAB2, KCNC2, KCNF1, KCNJ15, KCNJ2, KCNK1, KCNN1, KCNQ1, KDELR1, KDELR3, KDM4B, KHDRBS1, KHDRBS3, KHSRP, KIAA0232, KIAA0513, KIF11, KIF1B, KIF20A, KIF2A, KIF5B, KIT, KLF1, KLF10, KLF12, KLF4, KLF5, KLF6, KLHDC2, KLHL13, KLHL2, KLHL21, KLHL24, KLHL27, KLK10, KMO, KNG1, KPNA1, KPNA2, KPNA3, KPNB1, KPRP, KRAS, KRT17, KRT18, KRT19, KRT3, KRT32, KRT36, KRT6B, KRT8, KYNU, LAMP1, LAPTM5, LARGE2, LARP7, LARS2, LBP, LCA5L, LCK, LCP2, LDB2, LDHA, LDHC, LGALS1, LGALS12, LGALS3, LGALS8, LHFPL6, LIG1, LILRB3, LIMCH1, LIMS1, LINGO4, LIPC, LIX1L, LMAN1, LMNB1, LMO2, LMO3, LOC647264, LONP2, LOX, LOXL2, LPAR6, LPL, LRP8, LRPAP1, LRRC3, LRRC58, LRRFIP1, LRRFIP2, LSM10, LSM12, LSM2, LSS, LTBP4, LTO1, LXN, LY6E, LY96, LYST, LYZ, MACROH2A2, MAD1L1, MAD2L1, MAD2L2, MAFF, MAGEB1, MAK16, MAML2, MAN1A1, MAN2B1, MAN2C1, MAP1LC3C, MAP2K1, MAP2K2, MAP2K3, MAP2K4, MAP2K6, MAP3K1, MAP3K14, MAP3K3, MAP3K5, MAP3K7, MAP4K3, MAP4K4, MAP7, MAPK1, MAPK10, MAPK13, MAPK14, MAPK3, MAPK6, MAPK8, MAPK8IP1, MAPK8IP3, MAPK9, MAPKAP1, MAPKAPK3, MAPRE1, MARVELD1, MAT2A, MATR3, MBOAT2, MBP, MCFD2, MCM10, MCM4, MCM6, MCM7, MCU, MDFIC, MDM2, MECOM, MED14, MED28, MEF2A, MEF2C, MEGF9, MELK, METAP1, MFAP1, MFN1, MGP, MGST2, MGST3, MICAL1, MICB, MID1IP1, MINAR1, MKLN1, MLYCD, MMD, MMEL1, MMP14, MORF4L2, MPHOSPH8, MPHOSPH9, MPI, MPPED1, MPZL1, MR1, MRAS, MRC1, MRC2, MRPL34, MRPS11, MRPS12, MS4A1, MSANTD2, MSMO1, MSRB1, MST1, MT-CYB, MT-ND4, MT1E, MT1H, MT2A, MTA1, MTF2, MTG1, MTHFD2, MTM1, MTMR11, MTMR4, MTOR, MUC1, MUC2, MUC21, MVD, MVP, MX1, MYBBP1A, MYC, MYD88, MYH7, MYL11, MYL9, MYOM2, MYSM1, NAA38, NAAA, NAALADL1, NAB1, NAB2, NABP1, NADSYN1, NAMPT, NAP1L1, NAPSA, NARS2, NAV3, NBN, NBPF10, NCAM2, NCAN, NCAPD2, NCBP2, NCF4, NCK1, NCOR2, NCSTN, NDUFB10, NDUFB3, NDUFB5, NDUFC1, NDUFC2, NDUFS6, NECAB1, NEDD4L, NEIL3, NEK1, NELL1, NEMP1, NET1, NEU1, NEUROG3, NF2, NFATC2, NFATC2IP, NFATC3, NFIC, NFIL3, NFKB1, NFKB2, NFKBIA, NFKBIL1, NGF, NHERF1, NHERF2, NID1, NINL, NIPSNAP1, NIT2, NKTR, NLRP2, NME1, NME3, NMI, NMNAT1, NMU, NOC2L, NODAL, NOP53, NOS2, NOS3, NOSIP, NOTCH1, NOTCH3, NPC1, NPM1, NPNT, NPY1R, NPY5R, NQO1, NR1D1, NR2C1, NR2E1, NR2F1, NR4A1, NR5A1, NRAS, NRCAM, NRG1, NRIP1, NRN1, NRTN, NSD2, NSDHL, NSG2, NSMCE2, NTF4, NTN3, NTNG1, NTRK2, NTS, NUCLEOLIN, NUDC, NUDT1, NUDT4, NUDT9, NUMB, NUP133, NUP155, NUP214, NUP58, NUP62, NUP88, NUP93, NUPR1, NYAP1, OARD1, OAS1, OAS3, OAZ1, OGDHL, OIP5, OLFML2B, OLIG1, OPA1, OPTN, OR2H2, OR2L8, OR2T3, OR4L1, OR5AN1, OR8H1, OSBPL6, OSGIN2, OTUD4, OXSR1, P2RX4, P2RY13, P2RY14, P2RY2, P3H2, P4HA1, P4HB, PA2G4, PABPC4, PABPC4L, PACS1, PACSIN2, PAF1, PAFAH1B1, PAFAH2, PAG1, PAH, PAIP1, PAK1, PAK5, PAK6, PANK3, PANX2, PAQR6, PARP9, PARPBP, PAWR, PBLD, PBX2, PCBP4, PCDH11X, PCDH19, PCDH9, PCLAF, PCLO, PCM1, PCNA, PCSK6, PCYT1A, PDCD1, PDCD4, PDCD6, PDE2A, PDE4B, PDGFA, PDGFC, PDGFRB, PDHB, PDIA5, PDK4, PDLIM7, PDPK1, PDSS1, PDX1, PDXDC1, PDYN, PDZK1, PEG10, PELI1, PEPD, PER1, PERP, PES1, PFAS, PFDN1, PFDN6, PFKFB1, PFKFB3, PGAP1, PGK1, PGLS, PHB1, PI4KA, PIAS2, PIBF1, PIDD1, PIERCE1, PIEZO1, PIGC, PIGL, PIGN, PIGR, PIGZ, PIK3C3, PIK3CA, PIK3CD, PIK3CG, PIK3R1, PIK3R3, PIK3R5, PIK3R6, PIKFYVE, PIM1, PIM2, PIMREG, PINK1, PIP5K1B, PIP5K1C, PITX2, PKD2, PKLR, PKMYT1, PLA2G10, PLA2G12A, PLA2G15, PLA2G2A, PLA2G4A, PLA2G7, PLAC8, PLAT, PLAU, PLAUR, PLBD1, PLCB1, PLCB2, PLD3, PLEC, PLEK, PLG, PLIN2, PLP2, PLPP2, PLPP3, PLRG1, PLS3, PLTP, PMEPA1, PNLIP, PNMA2, PNPLA7, PODN, POFUT1, POGLUT3, POLA2, POLD2, POLD3, POLD4, POLE, POLE2, POLE3, POLI, POLQ, POLR1C, POLR2A, POLR2B, POLR2C, POLR2D, POLR2E, POLR2I, POLR2J, POLR2K, POLR2L, POLR3C, POLR3GL, POLR3H, POMT1, POU2AF1, POU3F2, POU5F1, PPARD, PPAT, PPFIA4, PPIE, PPIF, PPL, PPM1A, PPM1B, PPOX, PPP1CA, PPP1CB, PPP1R10, PPP1R12A, PPP1R12B, PPP1R15A, PPP1R1B, PPP2R1B, PPP2R5C, PPP3CB, PPP3R1, PPY, PRAG1, PRCP, PRDX2, PRDX4, PRDX6, PRELP, PREX1, PRKAA1, PRKACA, PRKACB, PRKAG2, PRKCD, PRKCSH, PRKCZ, PRKD3, PRKN, PRL, PRLR, PRM1, PRMT1, PROS1, PRPF40A, PRR4, PRSS23, PRTN3, PSCA, PSEN2, PSG9, PSMA3, PSMA6, PSMA7, PSMB1, PSMB10, PSMB3, PSMB4, PSMB6, PSMB7, PSMB8, PSMB9, PSMC1, PSMC2, PSMC3, PSMC3IP, PSMC4, PSMC5, PSMD3, PSPH, PTBP3, PTDSS1, PTEN, PTGS1, PTGS2, PTH2, PTK2, PTK2B, PTPA, PTPN1, PTPN11, PTPRA, PUDP, PVR, PXDN, PYCR1, PYGB, PYGL, PYROXD2, QDPR, QPCT, RAB11B, RAB11FIP3, RAB13, RAB1A, RAB22A, RAB27A, RAB34, RAB38, RAB39B, RAB4A, RAB5A, RAB7A, RABEP1, RABGAP1L, RAC1, RAC3, RACGAP1, RACK1, RAD23B, RAD51AP1, RAD51B, RAD54B, RAI1, RALBP1, RAP1A, RAP1B, RAP1GAP2, RAP2B, RAPGEF1, RAPGEF2, RAPGEFL1, RARS2, RASA1, RASGEF1A, RASL11A, RASSF5, RB1, RBBP4, RBBP5, RBBP6, RBBP8, RBCK1, RBKS, RBL1, RBM15, RBM19, RBM34, RBM42, RBM48, RBMS1, RBMXL2, RBP4, RBP7, RBPJ, RBPMS, RBX1, RCAN3, RCL1, RCN1, RCN2, RDH10, REEP1, REG1A, REL, RELA, RELB, RENBP, RESF1, RFC3, RFC4, RFC5, RGL1, RGS14, RGS2, RGS20, RGS4, RGS9, RHCE, RHOA, RHOQ, RHOT2, RHPN1, RICTOR, RIGI, RIOK1, RIOX2, RIPK1, RLIM, RLN2, RNASE3, RNASEH2B, RND1, RNF11, RNF126, RNF13, RNF135, RNF138, RNF185, RNF187, RNF19A, RNF20, RNF32, RNF40, RNF43, ROBO1, ROCK1, ROR2, RPA2, RPA3, RPIA, RPL10A, RPL21, RPL23, RPL27, RPL36, RPL39, RPL39L, RPL3L, RPL5, RPL6, RPL7, RPL7A, RPN1, RPS10, RPS11, RPS17, RPS3A, RPS4X, RPS6KA1, RPS6KA2, RPS6KC1, RPSA, RRAS, RRM2, RRM2B, RRP12, RSRC2, RSRP1, RTF1, RTF2, RTP4, RUFY3, RUNX2, RXRA, RXRG, S100A4, S100A9, S100P, S1PR1, SAC3D1, SAFB, SAG, SAMHD1, SAMM50, SAR1B, SARDH, SARS2, SASH3, SAT1, SATB1, SCAF11, SCAMP5, SCARA3, SCD, SCP2, SCRN1, SCYL3, SDC3, SDC4, SDHC, SDSL, SEC11A, SEC61A1, SEC61A2, SEC62, SEL1L, SELE, SELENOM, SELENOP, SELL, SELP, SEPHS2, SERP1, SERPINA6, SERPINA7, SERPINE1, SERPINE2, SERPING1, SESN2, SF3A2, SFPQ, SFTPD, SFXN3, SGCB, SGO1, SGO2, SGPP1, SGSM2, SH3BGRL2, SH3D19, SH3GL1, SH3GL3, SH3GLB2, SHC1, SIAE, SIAH2, SIGLEC7, SIM2, SIRT1, SIVA1, SKA1, SKA3, SKIL, SKP1, SKP2, SLA, SLC11A2, SLC12A4, SLC12A6, SLC13A3, SLC16A1, SLC16A6, SLC17A1, SLC17A3, SLC17A6, SLC17A8, SLC17A9, SLC19A1, SLC20A1, SLC22A14, SLC22A17, SLC25A33, SLC25A4, SLC25A40, SLC25A43, SLC25A44, SLC26A2, SLC26A6, SLC27A5, SLC29A1, SLC2A1, SLC2A4, SLC2A8, SLC30A1, SLC31A2, SLC37A3, SLC38A3, SLC39A3, SLC39A5, SLC39A6, SLC3A2, SLC43A2, SLC44A4, SLC4A1, SLC5A12, SLC5A3, SLC7A11, SLC7A5, SLC8A3, SLC9A6, SLCO1A2, SLCO4A1, SLIT3, SLITRK1, SLK, SMAD3, SMAD4, SMAD7, SMAD9, SMARCA2, SMARCA4, SMARCD1, SMARCE1, SMC3, SMC4, SMN1, SMN2, SMPX, SMUG1, SMYD2, SNAP25, SNAPC4, SNCA, SNN, SNRNP35, SNRPA, SNRPF, SNU13, SNX31, SNX32, SOAT1, SOCS2, SOCS3, SOD1, SOD2, SON, SOS1, SOWAHC, SOX11, SOX15, SOX4, SOX5, SP1, SP100, SPARCL1, SPAST, SPATA21, SPATA6L, SPATS2, SPP1, SPRR2A, SPRR2E, SPRR3, SPRY4, SPTB, SPTBN1, SPTBN2, SPTLC2, SPTSSA, SQSTM1, SRC, SRD5A2, SRF, SRGAP3, SRGN, SRM, SRP72, SRPK2, SRSF1, SRSF2, SRSF4, SRSF6, ST3GAL1, ST6GALNAC1, ST6GALNAC2, ST8SIA1, ST8SIA2, STAM2, STAT1, STAT5A, STEAP3, STEAP4, STIP1, STK10, STK11, STOML1, STX18, STX1A, STXBP6, SUCLG1, SUMO1, SUMO4, SUOX, SUPT4H1, SUPT5H, SURF1, SYCE2, SYNE2, SYNGR1, SYNJ1, SYNPO, SYT1, SYT13, SYTL5, TAB2, TACC1, TACSTD2, TAF6L, TAF9, TAF9B, TAGLN2, TAMALIN, TAOK3, TAP2, TAPBPL, TAS2R4, TASOR2, TBC1D1, TBC1D19, TBC1D31, TBCK, TBL1X, TBX15, TBX2, TBX22, TBXAS1, TCEA1, TCEAL1, TCF12, TCF7L2, TCFL5, TCP10L, TDO2, TDP2, TDRD6, TEF, TEK, TERF2IP, TESC, TEX2, TEX9, TF, TFAP2A, TFAP2C, TFCP2, TFCP2L1, TFF1, TFPI2, TGFB2, TGFBI, TGFBR1, TGIF1, TGM2, THBD, THBS1, THBS2, THPO, THY1, TIAL1, TIAM1, TICAM2, TIMM23, TINF2, TIPE2, TK2, TKTL1, TLN1, TLR1, TLR2, TM4SF1, TMCO6, TMED8, TMEFF1, TMEFF2, TMEM139, TMEM174, TMEM177, TMEM191B, TMEM44, TMEM45A, TMEM59, TMPO, TMPRSS2, TMSB15A, TNC, TNFRSF12A, TNFSF10, TNFSF13B, TNRC18, TONSL, TOP1, TOP2A, TOPBP1, TOX, TOX2, TP53, TP53AIP1, TP53BP2, TP53INP1, TP73, TPD52, TPM3, TPM4, TPR, TPX2, TRAF2, TRAF3, TRAF4, TRAF5, TRAFD1, TRAK2, TRAPPC1, TRAPPC10, TREM2, TREX1, TREX2, TRHR, TRIB1, TRIM16, TRIM22, TRIM25, TRIM29, TRIM8, TRIP13, TRIP6, TSC1, TSPAN13, TSPAN7, TSPAN8, TSPAN9, TSPO2, TTK, TUBA1B, TUBB1, TUBB2A, TUBB3, TUBB6, TULP3, TUSC2, TUSC3, TXN, TXNDC16, TXNIP, TYROBP, UBAP1, UBE2D2, UBE2I, UBE2M, UBE2N, UBE3A, UBFD1, UBR5, UBXN2B, UCP3, UGCG, UGGT2, UGT1A10, UGT2A3, UGT2B15, UGT2B17, ULK1, UNC45A, UNC5B, UQCC2, UQCR10, UQCRQ, URM1, USP34, USP6, USP6NL, UTF1, VAMP7, VAPA, VARS1, VASH2, VAV1, VAV2, VDAC1, VEGFA, VEGFC, VEGFD, VHL, VPREB1, VPS13B, VPS26B, VPS26C, VPS37D, VPS53, VRK2, VTI1A, VWF, WDHD1, WDR45B, WDR7, WFDC12, WHRN, WIPF1, WNT1, WNT5A, WNT9A, WWTR1, XDH, XPO1, XPOT, XRCC3, XRCC4, XYLB, YBX3, YEATS2, YIPF5, YIPF6, ZBTB10, ZBTB17, ZBTB2, ZBTB20, ZC2HC1C, ZC3H4, ZER1, ZFP36, ZFP36L2, ZFPM1, ZFPM2, ZFTRAF1, ZKSCAN4, ZMYND8, ZNF217, ZNF24, ZNF248, ZNF254, ZNF32, ZNF354B, ZNF473, ZNF521, ZNF532, ZNF557, ZNF561, ZNF583, ZNF665, ZNF681, ZNF7, ZNF704, ZNF706, ZNF79, ZNF814, ZNF827, ZNF91, ZNRF4, ZRANB2, ZSCAN30, ZWILCH
